Paper: PMC10209393
Gene lists read by software from the paper's tables and supplementary files (Rummagene). Names were converted to human gene symbols, whatever the organism studied; row order is not kept.

Column: 41386_2023_Article_1555.nxml--nearestGene
Caption: The cross-trait analysis showed a total of **1**  List of loci jointly associated with ADHD and parental lifespan (PLS) at conjunction FDR < 0.05PTPRFSYPL2AC068490.2AC009965.2AC093326.3ACTBP13CTC-447K7.1RP11-436D23.1RP1-153P14.8FOXP2TNKSGULOPKCNH3DUSP6AKAP6SEMA6DHMG20AABHD17CRP11-328J14.1
Genes (10): ABHD17C AKAP6 DUSP6 FOXP2 HMG20A KCNH3 PTPRF SEMA6D SYPL2 TNKS

Column: 41386_2023_1555_MOESM2_ESM.xlsx-Supp_Table_3-Unnamed_2; 41386_2023_1555_MOESM2_ESM.xlsx-Supp_Table_3-Unnamed_3
Caption: causal effect of ADHD liability on lifespan (IVW Beta = −0.07 and P = 1.54e−0**6**)  Supplementary Tables
Genes (23): ABHD17C ARTN CCDC167 CCDC25 CHRNA2 DHODH EPHX2 FAM186A GMPPB HP HPR INKA1 LINGO1 MCRS1 MST1R PRSS55 PSTPIP1 RBM6 RNF123 RNF8 TNKS TSPAN3 TXNL4B

Column: 41386_2023_1555_MOESM2_ESM.xlsx-Supp_Table_5-Supplementary_Table_5_Genes_implicated_by_positional_and_or_eQTL_mapping_of_candidate_SNPs_in_loci_overlapping_between_ADHD_and_PLS; 41386_2023_1555_MOESM2_ESM.xlsx-Supp_Table_5-Unnamed_7
Caption: causal effect of ADHD liability on lifespan (IVW Beta = −0.07 and P = 1.54e−0**6**)  Supplementary Tables
Genes (40): ABHD17C AKAP6 ARTN CAMKV CCDC167 CCDC25 CHRNA2 DHODH DUSP6 EPHX2 FAM186A FAM186B FMNL3 FOXP2 GMPPB HMG20A HP HPR INKA1 KCNH3 KDM4A LINGO1 MCRS1 MST1R PEAK1 PMFBP1 PRPF40B PRSS55 PSTPIP1 PTPRF RBM6 RNF123 RNF8 SEMA6D SORT1 SYPL2 TMBIM6 TNKS TSPAN3 TXNL4B
